Paper: PMC4412973
Source: Rummagene, which extracts columns of genes from supplementary tables. Genes are given as human symbols even where the study used another organism, and not in the table's order.

Column: ajas-28-6-771.nxml--Neareat_gene
Genes (13): INPP5J, MVK, TAS2R1, GXYLT2, VARS2, OSBP2, ARL15, PPP4R2, CNTN3, PDZRN3, CCT5, SHQ1, RGS7
